Gene lists read by software from the paper's tables and supplementary files (Rummagene). Names were converted to human gene symbols, whatever the organism studied; row order is not kept.

Genes (2407): A2M, AAK1, AASS, ABCA1, ABCA10, ABCA6, ABCA8, ABCA9, ABCB11, ABCC1, ABCC4, ABCC9, ABHD3, ABI2, ABI3BP, ABL2, ABLIM2, ABLIM3, ACACA, ACACB, ACAD11, ACBD3, ACER3, ACIN1, ACSL3, ACSL4, ACSM2B, ACSS3, ACTA2, ACTB, ACTG1, ACTG2, ACTN1, ACTN4, ACTR2, ACTR3, ACVR1B, ACVR2A, ADAM12, ADAM17, ADAM19, ADAM33, ADAM9, ADAMTS1, ADAMTS10, ADAMTS12, ADAMTS13, ADAMTS14, ADAMTS2, ADAMTS3, ADAMTS4, ADAMTS9, ADAMTSL1, ADAMTSL2, ADAMTSL3, ADAP2, ADAR, ADARB1, ADCY3, ADCY5, ADCY6, ADD3, ADGRA2, ADGRB3, ADGRD1, ADGRE5, ADGRF5, ADGRL2, ADGRL3, ADH1B, ADPGK, ADRA1A, ADRA1B, AEBP1, AEBP2, AFAP1, AFDN, AFF1, AFF3, AGAP1, AGAP6, AGFG1, AGPAT3, AGT, AGTPBP1, AGTR1, AHI1, AHNAK, AHR, AHSG, AIG1, AK3, AKAP12, AKAP13, AKAP8L, AKR1A1, AKR1C1, AKT3, ALB, ALDH1A1, ALDOB, ALLC, ALPK1, AMBP, AMBRA1, AMMECR1, AMOTL1, ANAPC5, ANGPT1, ANGPT2, ANK2, ANK3, ANKAR, ANKH, ANKLE2, ANKRD10, ANKRD11, ANKRD13C, ANKRD26, ANKRD28, ANKRD36, ANKRD36B, ANKRD36C, ANKRD6, ANKS1A, ANKS1B, ANO1, ANO3, ANO4, ANO6, ANOS1, ANTXR1, ANTXR2, ANXA1, ANXA2, ANXA4, ANXA5, AOPEP, AOX1, AP2A1, AP3B1, AP3D1, AP3M2, AP3S1, APBA1, APBB2, APCS, APLP2, APOA1, APOA2, APOB, APOC1, APOC3, APOE, APOH, APOL1, APOL2, APOLD1, APP, APPL2, ARB2A, ARF4, ARFGAP1, ARFGAP3, ARFGEF2, ARHGAP1, ARHGAP10, ARHGAP15, ARHGAP17, ARHGAP18, ARHGAP21, ARHGAP24, ARHGAP26, ARHGAP29, ARHGAP31, ARHGAP32, ARHGAP42, ARHGAP44, ARHGAP6, ARHGEF10L, ARHGEF12, ARHGEF17, ARHGEF2, ARHGEF26, ARHGEF40, ARHGEF6, ARHGEF7, ARID1A, ARID1B, ARID5B, ARIH2, ARL15, ARMC2, ARMC9, ARMCX4, ARPC2, ARPC4-TTLL3, ARPC5, ARRB1, ARSJ, ART4, ARVCF, ASAH1, ASAP1, ASAP2, ASCC3, ASPH, ASPN, ASS1, ASXL1, ATAD2B, ATF3, ATF7IP, ATF7IP2, ATG10, ATG16L2, ATG7, ATP10A, ATP10D, ATP11A, ATP13A3, ATP1A1, ATP1B3, ATP2A2, ATP2B4, ATP5F1B, ATP6V0A1, ATP6V1A, ATP8B1, ATR, ATRNL1, ATXN1, ATXN2, ATXN3, ATXN7, AVEN, AVIL, AXL, AZGP1, B2M, B3GALNT2, B4GALT1, BAAT, BACE2, BACH1, BACH2, BAZ1A, BAZ2A, BBX, BCAS3, BCL2, BCL2L1, BCL2L13, BCL2L2-PABPN1, BCL6, BDH2, BGN, BICC1, BICD1, BICRAL, BKGD, BMERB1, BMP1, BMP5, BMPER, BMPR1B, BNC2, BNIP3L, BOC, BRD4, BRWD1, BTAF1, BTN3A2, C11orf58, C11orf96, C1QTNF1, C1R, C1RL, C1S, C1orf198, C1orf21, C1orf54, C2CD2, C2CD3, C4BPA, C7, CAB39, CAB39L, CABIN1, CABLES1, CACHD1, CACNA1C, CACNA2D1, CACNB2, CADM2, CADPS2, CALCOCO1, CALCOCO2, CALCRL, CALD1, CALM1, CALU, CAMK1D, CAMK2D, CAMK2G, CAMK4, CAMKMT, CAMSAP2, CAND1, CAP1, CAP2, CAPN2, CAPN7, CAPZB, CARMIL1, CASK, CAV2, CAVIN1, CBFB, CBL, CBLB, CCAR1, CCBE1, CCDC102B, CCDC14, CCDC146, CCDC171, CCDC191, CCDC6, CCDC68, CCDC80, CCDC88A, CCDC92, CCDC93, CCM2, CCN1, CCN2, CCN4, CCND1, CCND2, CCND3, CCNH, CCS, CCT4, CD151, CD226, CD2AP, CD302, CD36, CD44, CD47, CD63, CD74, CD81, CD99, CDC14B, CDC16, CDC27, CDC37L1, CDC42BPA, CDC50A, CDC7, CDH11, CDH13, CDH19, CDH2, CDH6, CDIN1, CDK10, CDK12, CDK14, CDK17, CDK6, CDK8, CDKL1, CDKL5, CDS2, CEBPD, CECR2, CELF1, CELF2, CEMIP2, CENPC, CENPP, CEP112, CEP120, CEP126, CEP164, CEP170, CEP43, CEP63, CEP83, CEP85L, CEP89, CERS2, CERS6, CES1, CES2, CFAP251, CFH, CFHR1, CFLAR, CGNL1, CHD1L, CHD3, CHD4, CHD7, CHD9, CHIC2, CHN1, CHPT1, CHRM2, CHST11, CHST15, CHSY1, CHSY3, CHURC1-FNTB, CIRBP, CKAP4, CLASP1, CLASP2, CLASRP, CLEC16A, CLIC4, CLIP1, CLIP4, CLK4, CLMN, CLMP, CLOCK, CLSTN2, CLTCL1, CLU, CMSS1, CNKSR3, CNN1, CNN3, CNNM2, CNOT10, CNTN4, CNTN5, CNTNAP2, COBLL1, COG5, COL11A1, COL12A1, COL14A1, COL15A1, COL16A1, COL18A1, COL1A1, COL1A2, COL21A1, COL25A1, COL27A1, COL3A1, COL4A1, COL4A2, COL4A3, COL4A4, COL5A1, COL5A2, COL5A3, COL6A1, COL6A2, COL6A3, COL6A6, COL8A1, COLEC10, COLEC11, COLGALT1, COMT, COPA, COPB1, COPB2, CORO1C, CPA6, CPE, CPEB3, CPEB4, CPED1, CPLANE1, CPM, CPNE8, CPS1, CPT1A, CPXM2, CRACD, CREB3L2, CREB5, CRIM1, CRISPLD2, CRPPA, CRTC3, CRY1, CSAD, CSGALNACT1, CSGALNACT2, CSNK1A1, CSNK1D, CSNK1E, CSNK1G1, CSPG4, CSPP1, CSRNP3, CSRP1, CST3, CSTPP1, CTBP2, CTDSPL, CTIF, CTNNA3, CTNNAL1, CTNNB1, CTNND1, CTPS1, CTPS2, CTSB, CTTN, CUL1, CUL4A, CUX1, CXCL12, CYBRD1, CYGB, CYP1B1, CYP20A1, CYP2A6, CYP2E1, CYP3A4, CYP4V2, CYP7B1, CYTH3, D2HGDH, DAAM1, DAAM2, DAB1, DAB2IP, DACH1, DAGLB, DAP3, DAPK1, DAPK3, DARS1, DCAF6, DCBLD1, DCBLD2, DCLK1, DCLK2, DCN, DDAH1, DDB1, DDB2, DDI2, DDR2, DDX10, DDX17, DDX27, DDX39B, DDX5, DENND1A, DENND2A, DENND2B, DENND4A, DENND5A, DENND5B, DENR, DEPP1, DEPTOR, DGKD, DGKE, DGKG, DGKH, DGKI, DHRS3, DHRS7B, DHRSX, DHX35, DHX57, DIAPH2, DICER1, DIP2C, DISC1, DLC1, DLD, DLG1, DLG2, DLGAP4, DMD, DNAJB14, DNAJB4, DNAJC10, DNAJC2, DNAJC3, DNM2, DNM3, DNMT1, DOCK1, DOCK10, DOCK11, DOCK4, DOCK5, DOCK6, DOCK8, DOCK9, DOK5, DOK6, DPY19L2, DPYD, DPYSL2, DPYSL3, DRAM1, DSE, DST, DSTN, DTNA, DTX3, DUSP1, DYM, DYNC1H1, DYNC1I2, DYNC1LI2, DYNC2H1, DZIP1, DZIP3, EBF1, EBF2, ECE1, ECHDC2, ECM2, EDA, EDIL3, EDNRA, EDNRB, EEA1, EEF1A1, EEF1D, EEF1G, EEF2, EEF2K, EEIG2, EFEMP1, EFEMP2, EFNA5, EFR3A, EGFLAM, EGFR, EHBP1, EHBP1L1, EIF2AK2, EIF2AK3, EIF2AK4, EIF3A, EIF3L, EIF4ENIF1, EIF4G1, EIF4G3, EIF5, EIF5B, ELF2, ELL2, ELMO1, ELN, ELOVL5, ELP2, EMILIN1, EMP1, ENAH, ENC1, ENG, ENOSF1, ENOX1, ENPEP, ENTPD1, EPAS1, EPB41L1, EPB41L2, EPB41L4A, EPC2, EPG5, EPHA3, EPHX1, EPN2, EPRS1, EPS15, EPS8, ERCC6, ERG, ERICH1, ERN1, ERRFI1, ESR1, ESRRG, ESYT2, ETFB, ETS1, ETS2, ETV6, EVA1C, EVI5, EVL, EXOC6, EXOC6B, EXT1, EZR, F2, F2R, F3, F5, FABP1, FAM114A1, FAM120B, FAM133B, FAM13A, FAM13C, FAM162B, FAM168A, FAM193B, FAM222B, FAM228B, FAM241A, FAM50A, FAM91A1, FAP, FAR2, FARP1, FAT1, FAT3, FAT4, FBLIM1, FBLN5, FBN1, FBXL2, FBXL7, FBXO17, FBXO32, FBXO38, FBXO42, FBXW4, FBXW8, FCHSD2, FERMT2, FEZ2, FGA, FGB, FGD4, FGD6, FGF13, FGF14, FGFR1, FGFR1OP2, FGFR2, FGG, FGL1, FHIT, FHL1, FHL2, FHOD3, FIGN, FILIP1, FILIP1L, FIP1L1, FKBP10, FKBP5, FLCN, FLNA, FLNB, FLRT2, FLVCR2, FMNL2, FMNL3, FMO2, FN1, FNBP1, FNBP1L, FNDC3B, FNIP2, FOCAD, FOS, FOXJ3, FOXK1, FOXN2, FOXN3, FOXO1, FOXO3, FOXP1, FRMD3, FRMD4A, FRMD6, FRY, FRYL, FSTL1, FSTL3, FTL, FTO, FUT8, FXYD6-FXYD2, FYN, FYRD1, GAB1, GAB2, GABPB2, GADD45B, GALK2, GALNT1, GALNT10, GALNT17, GALNT2, GANAB, GAREM1, GARNL3, GARRE1, GART, GAS7, GATA4, GATA6, GATAD2B, GATM, GBE1, GBF1, GBP1, GBP2, GC, GCC2, GEM, GFOD1, GFPT1, GFPT2, GGA2, GGT5, GHR, GIT2, GJC1, GLCCI1, GLG1, GLI2, GLI3, GLIS3, GLS, GLUL, GLYR1, GNA14, GNAI2, GNAQ, GNAS, GNB1, GNB5, GNG12, GNL1, GOLGA2, GOLGA3, GOLGA4, GOLGA8A, GOLGA8M, GOLGB1, GOLIM4, GOLM2, GOLT1B, GON4L, GOPC, GPATCH2, GPATCH2L, GPC3, GPC6, GPCPD1, GPI, GPM6A, GPR107, GPR173, GPR176, GPRIN3, GPX3, GRAMD2B, GRB10, GRB2, GRHPR, GRIA3, GRK3, GRK4, GRK5, GRM7, GSAP, GSE1, GSN, GTF2IRD2, GTF2IRD2B, GTF3C1, GUCY1A1, GUCY1A2, GUCY1B1, GYS1, H3-3B, HAND2, HCLS1, HDAC7, HDAC8, HDAC9, HDGFL3, HDLBP, HEATR1, HEATR5A, HECTD2, HECTD4, HECW1, HECW2, HEG1, HELZ, HERC1, HERC4, HERPUD1, HES4, HEY2, HEYL, HGF, HHIP, HIBCH, HIF1A, HIF3A, HIGD1B, HIP1, HIPK2, HIVEP1, HIVEP2, HIVEP3, HK1, HLA-A, HLA-B, HLA-C, HLA-DRB1, HLA-E, HLA-F, HM13, HMBOX1, HMCN1, HMGB1, HMGCLL1, HNRNPA1, HNRNPA2B1, HNRNPA3, HNRNPDL, HNRNPK, HNRNPR, HNRNPUL1, HOOK3, HP, HP1BP3, HRG, HS2ST1, HSDL2, HSP90AA1, HSP90AB1, HSPA1A, HSPA4, HSPB1, HSPG2, HTT, HYCC1, HYCC2, IARS1, ID2, ID3, ID4, IDS, IFI16, IFI44, IFITM10, IFITM2, IFITM3, IFNAR2, IFNGR2, IFRD1, IFT43, IFT81, IGBP1, IGF1R, IGF2BP2, IGF2R, IGFBP2, IGFBP3, IGFBP4, IGFBP7, IKBIP, IL15, IL1R1, IL1RAP, IL1RAPL1, IL32, IL34, IL4R, IL6ST, IL7, ILF3, ILK, ILKAP, IMMP2L, INF2, INHBA, INMT, INO80D, INPP4B, INPP5F, INPPL1, INSR, INTS10, INTS12, INTS3, INTU, IP6K2, IQCB1, IQCJ-SCHIP1, IQGAP1, IQGAP2, IRAG1, IRAK3, IRF3, IRS1, IRS2, ISLR, ITCH, ITGA1, ITGA11, ITGA2, ITGA3, ITGA7, ITGA9, ITGAV, ITGB1, ITGB1BP1, ITGB5, ITGBL1, ITIH1, ITIH2, ITIH3, ITIH4, ITM2B, ITPA, ITPR1, ITPR2, ITSN1, JADE1, JAG1, JAK1, JAK2, JAZF1, JMJD1C, JTB, JUN, KALRN, KANK1, KANK2, KANTR, KAT2A, KAT2B, KATNBL1, KAZN, KCMF1, KCNAB1, KCND2, KCNE4, KCNIP4, KCNJ8, KCNK6, KCNQ3, KCNQ5, KCNS3, KCNT2, KCTD3, KDELR2, KDM4C, KHDRBS3, KIAA0232, KIAA0825, KIAA1217, KIAA1755, KIF13A, KIF13B, KIF16B, KIF1B, KIF21A, KIF26B, KIF2A, KIF3A, KIF5B, KIFAP3, KIFC3, KIRREL1, KIZ, KLC1, KLF12, KLF6, KLHDC1, KLHL23, KLHL29, KNG1, KPNA1, KPNA3, KPNA4, KPNB1, KRT18, L3MBTL4, LAMA2, LAMA3, LAMA4, LAMA5, LAMB1, LAMB2, LAMC1, LAMC3, LAMP2, LAPTM4A, LARGE1, LARP1, LARP1B, LASP1, LATS2, LCLAT1, LCOR, LCORL, LDB2, LDLRAD3, LDLRAD4, LGR4, LGR6, LHFPL2, LHFPL6, LHX2, LIFR, LIMA1, LIMCH1, LIMK2, LIMS2, LIN7A, LINGO1, LMBR1L, LMCD1, LMNA, LMO7, LMOD1, LONRF1, LOXL2, LPAR1, LPGAT1, LPIN1, LPIN2, LPL, LPP, LRBA, LRCH3, LRMDA, LRP1, LRRC32, LRRC4C, LRRC7, LRRC8C, LRRFIP1, LRRFIP2, LRRK1, LSAMP, LSM14A, LTBP1, LTBP2, LTBP3, LTBP4, LUC7L2, LUM, LURAP1L, LUZP1, LYPLAL1, LYVE1, LZTS1, MACF1, MACO1, MACROD2, MAGED1, MAGI1, MAGI2, MAGI3, MALRD1, MAMDC2, MAML2, MAML3, MAMLD1, MAN1A1, MAN2C1, MAP1B, MAP1LC3A, MAP2, MAP2K1, MAP2K5, MAP3K1, MAP3K20, MAP3K4, MAP3K5, MAP3K6, MAP3K8, MAP4, MAP4K3, MAP4K4, MAP4K5, MAP7D3, MAPK10, MAPKAPK2, MARK1, MARK4, MASP1, MAST2, MAST4, MAT2A, MATN2, MAVS, MBD2, MBNL1, MBNL2, MBOAT2, MBP, MCAM, MCC, MCCC1, MCL1, MCU, MDFIC, MDM2, MDN1, MECP2, MED13, MED13L, MED27, MEF2A, MEF2C, MEF2D, MEGF6, MEIS1, MEMO1, MERTK, METTL15, METTL17, MFGE8, MFHAS1, MGAT4C, MGAT5, MGMT, MGP, MGST3, MIA2, MICAL2, MICAL3, MICALL2, MICU2, MICU3, MID1, MIGA1, MINDY2, MIPOL1, MIS18BP1, MITF, MKLN1, MLH3, MLLT10, MLLT3, MLLT6, MLXIP, MMP19, MMS19, MOB1B, MOB3B, MOCS1, MOK, MORF4L2, MOSMO, MOXD1, MPDZ, MPRIP, MPZL1, MRC2, MRTFA, MRTFB, MSI2, MSN, MSRB3, MT1E, MT2A, MTA3, MTAP, MTCL2, MTDH, MTF2, MTHFD1L, MTMR2, MTOR, MTR, MTSS1, MTUS1, MVP, MX2, MYH10, MYH11, MYH9, MYL12A, MYL6, MYL9, MYLK, MYO10, MYO18A, MYO1B, MYO1D, MYO1E, MYO5A, MYO6, MYO9A, MYO9B, MYOCD, MYOF, MYOM1, MYRIP, N4BP2L1, NAA15, NAA35, NAALADL2, NAB1, NALCN, NALF1, NAMPT, NAP1L1, NAPEPLD, NAV1, NAV2, NAV3, NBAS, NBEA, NBEAL1, NBPF14, NBPF15, NBPF19, NBPF26, NCALD, NCAM1, NCAM2, NCK2, NCKAP1, NCKAP5, NCKIPSD, NCOA1, NCOA2, NCOA3, NCOA7, NCOR2, NDRG2, NDUFS1, NDUFV1, NEDD4, NEDD9, NEGR1, NEK7, NEO1, NEURL1B, NEXN, NF1, NFASC, NFATC2IP, NFATC4, NFE2L2, NFIA, NFIC, NFKB1, NFKBIA, NFXL1, NGF, NHLRC2, NHS, NHSL1, NHSL2, NIBAN1, NIBAN2, NID1, NID2, NIN, NIPAL2, NIPSNAP2, NISCH, NLGN1, NLGN4X, NLRC5, NLRP1, NMD3, NME1-NME2, NMT1, NNMT, NOD1, NOL10, NOP58, NOSTRIN, NOTCH2, NOTCH3, NOX4, NPAS2, NPAS3, NPLOC4, NPM1, NPNT, NPTN, NR1H4, NR2C1, NR2C2, NR2F1, NR2F2, NR3C2, NR4A1, NR6A1, NRBP1, NREP, NRG3, NRIP1, NRP1, NRXN3, NTF3, NTM, NTN4, NUAK1, NUDT3, NUMB, NUP153, NUP214, NUP98, NVL, NXF1, NXN, OAF, OAZ2, OGDH, OLA1, OLFML2B, OPHN1, ORM1, ORMDL1, OSBPL10, OSBPL8, OSBPL9, OSMR, OTUD7B, OXSR1, P3H2, P4HA1, P4HB, PABPC1, PACS1, PACSIN2, PAFAH1B2, PAG1, PAH, PAK1, PAK2, PALLD, PALM2AKAP2, PAM, PAMR1, PAN3, PANK2, PAPLN, PAPPA, PAPSS2, PARD3, PARD3B, PARN, PARP14, PARP6, PARVA, PATJ, PAWR, PBX1, PBX3, PCDH7, PCDH9, PCDHGA1, PCED1A, PCED1B, PCGF5, PCK1, PCMTD1, PCNX1, PCNX2, PCOLCE, PCSK5, PCSK6, PCYT1A, PDCD6IP, PDCD7, PDE10A, PDE1A, PDE1C, PDE3A, PDE3B, PDE4D, PDE4DIP, PDE5A, PDE7B, PDE8A, PDGFRA, PDGFRB, PDIA3, PDIA5, PDK4, PDLIM1, PDLIM3, PDLIM5, PDLIM7, PDS5A, PDS5B, PDXDC1, PDXK, PDZD2, PDZRN3, PDZRN4, PEAK1, PEAR1, PELI1, PELI2, PER1, PER3, PFDN5, PGAP1, PGF, PGM3, PHACTR1, PHACTR2, PHACTR4, PHF14, PHF20, PHIP, PHLDA1, PHLDB1, PHLDB2, PHLPP1, PHTF2, PHYKPL, PIAS1, PICALM, PID1, PIEZO1, PIEZO2, PIGL, PIGN, PIK3C2A, PIK3R1, PIP4K2A, PIP5K1A, PITPNC1, PIWIL4, PKD1, PKD2, PKDCC, PKM, PKN1, PKNOX2, PKP4, PLA2G4A, PLA2G4C, PLA2G5, PLA2R1, PLAGL1, PLCB1, PLCB4, PLCE1, PLCL1, PLCL2, PLCXD3, PLD1, PLEC, PLEKHA1, PLEKHA2, PLEKHA5, PLEKHA7, PLEKHG1, PLEKHG2, PLEKHH2, PLEKHH3, PLEKHM2, PLG, PLOD2, PLOD3, PLPP1, PLS3, PLSCR1, PLSCR4, PLXDC1, PLXDC2, PLXNA2, PLXNA4, PLXNB2, PLXND1, PMM2, PMP22, PMS1, PNISR, PNKP, PNN, PODN, POLR2J3, POSTN, PPARA, PPARG, PPFIBP1, PPFIBP2, PPIB, PPIP5K2, PPM1B, PPM1L, PPME1, PPP1CB, PPP1R10, PPP1R12A, PPP1R12B, PPP1R12C, PPP1R13L, PPP1R21, PPP2CB, PPP2R5E, PPP3CA, PPP3CC, PPP4R1, PPP6C, PPP6R2, PPWD1, PRDX6, PRELP, PREPL, PRICKLE1, PRICKLE2, PRIM2, PRKAG2, PRKAR1A, PRKAR2B, PRKCA, PRKCE, PRKCH, PRKCI, PRKD1, PRKDC, PRKG1, PRKN, PRKRA, PRKRIP1, PRLR, PRMT2, PROS1, PRR16, PRRC2C, PRRX1, PRSS23, PRXL2A, PSAP, PSD3, PSIP1, PSMA1, PSMA7, PSMB1, PSMC5, PSMD11, PSMD4, PSMD5, PSME2, PSME4, PSMF1, PTBP2, PTBP3, PTEN, PTGDS, PTGIS, PTGR1, PTH1R, PTK2, PTMA, PTP4A2, PTPDC1, PTPN12, PTPN13, PTPN14, PTPN2, PTPN9, PTPRA, PTPRD, PTPRE, PTPRG, PTPRJ, PTPRK, PTPRM, PTPRS, PTTG1IP, PUM1, PUM3, PURA, PXDN, PXDNL, PXK, PXN, QKI, QSOX1, RAB11FIP3, RAB14, RAB1A, RAB31, RAB3GAP1, RAB6A, RAB8B, RABEP1, RABGAP1, RABGAP1L, RABL6, RAC1, RACK1, RAD23B, RAD51B, RAD9A, RAF1, RAI14, RALGAPA2, RALGPS2, RALY, RANBP17, RANBP3L, RANBP9, RAP1A, RAP1GDS1, RAPGEF2, RAPGEF5, RAPGEF6, RAPH1, RARB, RARRES2, RARS1, RARS2, RASA1, RASAL2, RASGEF1B, RASGRP2, RASSF1, RASSF4, RB1, RBBP6, RBFOX2, RBM17, RBM20, RBM25, RBM3, RBMS1, RBMS2, RBMS3, RBMX, RBP4, RBPJ, RBPMS, RCAN2, RCOR3, RCSD1, RDX, RECK, REEP3, RELN, REPS1, RERE, RERG, REV3L, RFC1, RFTN1, RFTN2, RFX7, RGL1, RGL3, RGS2, RGS5, RGS6, RGS7BP, RHOA, RHOBTB1, RHOBTB3, RHOQ, RHOT1, RHOT2, RIC1, RICTOR, RIF1, RIMKLB, RIN2, RIOK3, RIPOR2, RIPOR3, RND3, RNF115, RNF121, RNF122, RNF130, RNF145, RNF149, RNF150, RNF152, RNF170, RNF180, RNF19A, RNF216, RNF217, RNF24, RNPC3, ROBO1, ROCK1, ROCK2, ROR1, ROR2, RORA, RRBP1, RSPO3, RSRP1, RSU1, RTN3, RTN4, RUFY3, RUNX1, RUNX1T1, RUSC2, RXFP1, RXRA, RYK, RYR2, S100A6, SAA1, SAA2, SAA4, SAFB2, SAMD4A, SAMD5, SAMHD1, SARAF, SASH1, SAT1, SBF2, SCAF11, SCAPER, SCARB2, SCFD1, SCFD2, SCLT1, SCMH1, SCML1, SCN7A, SCP2, SDAD1, SDC2, SDCCAG8, SDK1, SDS, SEC11A, SEC14L1, SEC23A, SEC24A, SEC24D, SEC31A, SEC61A1, SECISBP2, SECISBP2L, SELENBP1, SELENOS, SEMA3C, SEMA5A, SEMA5B, SEMA6D, SENP7, SERINC5, SERPINA1, SERPINB6, SERPINC1, SERPINE1, SERPINE2, SERPINH1, SESN1, SETBP1, SETX, SF3A3, SFMBT2, SFXN1, SFXN5, SGCD, SGCZ, SGIP1, SGMS1, SH2D3C, SH3BGRL, SH3BP5, SH3D19, SH3GLB1, SH3KBP1, SH3PXD2A, SH3PXD2B, SH3RF1, SH3RF3, SHC1, SHC2, SHISA5, SHLD2, SHOC2, SHPRH, SHROOM3, SHTN1, SIK2, SIL1, SIMC1, SIPA1L1, SIPA1L2, SIPA1L3, SIRAL2, SKIL, SLAIN2, SLC12A2, SLC16A12, SLC19A2, SLC1A2, SLC20A1, SLC20A2, SLC24A3, SLC25A12, SLC25A13, SLC25A37, SLC25A43, SLC26A3, SLC27A4, SLC29A1, SLC2A13, SLC2A3, SLC35F1, SLC35F5, SLC37A3, SLC38A11, SLC38A2, SLC39A11, SLC39A14, SLC44A1, SLC4A7, SLC6A1, SLC7A2, SLC7A6, SLC8A1, SLC9A9, SLC9D1, SLCO3A1, SLF2, SLIT2, SLIT3, SLMAP, SMAD3, SMARCA4, SMC4, SMC5, SMC6, SMG6, SMG7, SMIM8, SMOC2, SMTN, SMURF2, SMYD3, SNAPC3, SNED1, SNRK, SNRNP70, SNRPN, SNTB1, SNTB2, SNX13, SNX29, SNX9, SOBP, SOD2, SON, SORBS1, SORBS2, SORBS3, SORCS2, SORT1, SOS1, SOX4, SOX5, SOX6, SP110, SP140L, SP3, SPACA6, SPARC, SPARCL1, SPART, SPATA6, SPATS2, SPATS2L, SPECC1, SPECC1L, SPG7, SPICE1, SPIDR, SPIN1, SPIRE1, SPON1, SPON2, SPOP, SPPL2A, SPRED1, SPRED2, SPRY1, SPTAN1, SPTBN1, SPTLC2, SQSTM1, SRBD1, SREK1, SRGAP1, SRGAP2, SRGAP2C, SRPK2, SRPX2, SRRT, SRSF11, SRSF5, SRSF6, SSBP2, SSBP3, SSH1, SSH2, ST3GAL1, ST3GAL4, ST6GAL1, ST6GAL2, ST7, STAC, STAMBPL1, STARD13, STARD9, STAT1, STAT2, STAT3, STAT4, STAT5B, STEAP4, STIM1, STIM2, STK10, STK17B, STK3, STK38, STK38L, STK39, STOM, STON1, STRADA, STT3B, STX12, STX16, STX7, STXBP5, SUCLG2, SUGCT, SULF1, SULT2A1, SUPT5H, SUSD6, SVEP1, SVIL, SWAP70, SYBU, SYNE1, SYNE2, SYNJ2, SYNPO2, SYT1, SYT10, SYTL2, SYTL4, TAB2, TACC1, TAF1, TAF15, TAF1D, TAGLN, TAGLN2, TANC1, TANC2, TANGO6, TANK, TAOK3, TAPBP, TARBP1, TARS3, TASOR, TASOR2, TASP1, TAT, TBC1D1, TBC1D12, TBC1D15, TBC1D23, TBC1D2B, TBC1D5, TBC1D8, TBCD, TBCK, TBL1X, TBL1XR1, TBX2, TCAIM, TCEAL4, TCF12, TCF25, TCF4, TCF7L1, TCF7L2, TCIM, TCIRG1, TEAD1, TEAD3, TENM4, TENT5A, TERF2IP, TEX2, TF, TFDP2, TFPI, TGFB1, TGFB2, TGFB3, TGFBI, TGFBR1, TGFBR2, TGFBR3, THBS1, THBS2, THBS3, THBS4, THRB, THSD4, THSD7B, THY1, TIAL1, TIAM1, TIMP1, TIMP2, TIMP3, TINAGL1, TJP1, TLCD4, TLCD4-RWDD3, TLE1, TLE2, TLE4, TLK2, TLN1, TLN2, TM4SF4, TM7SF3, TM9SF3, TMBIM6, TMC4, TMCC1, TMED10, TMED9, TMEM108, TMEM131, TMEM131L, TMEM14B, TMEM164, TMEM165, TMEM176B, TMEM178A, TMEM178B, TMEM181, TMEM204, TMEM219, TMEM248, TMEM263, TMEM63A, TMEM65, TMEM74B, TMEM87A, TMEM87B, TMF1, TMOD3, TMSB10, TMSB4X, TMTC1, TMTC2, TNC, TNFAIP2, TNIK, TNPO1, TNRC18, TNRC6A, TNRC6C, TNS1, TNS2, TNS3, TNXB, TOM1L2, TOP1, TOP6BL, TP53BP1, TPCN1, TPM1, TPM2, TPM3, TPM4, TPP2, TPRG1, TPST1, TPT1, TRABD2B, TRAF3, TRAF5, TRAK1, TRAM2, TRANK1, TRAPPC10, TRAPPC12, TRERF1, TRIB2, TRIM22, TRIM24, TRIM37, TRIM44, TRIM56, TRIO, TRIOBP, TRIP10, TRPC1, TRPC4, TRPC4AP, TRPC6, TRPM3, TRPM7, TRPS1, TSC2, TSC22D1, TSC22D3, TSHZ2, TSPAN5, TSPYL2, TTBK2, TTC14, TTC21B, TTC28, TTC3, TTC39B, TTC39C, TTC7A, TTC7B, TTLL7, TTN, TTR, TUBA1B, TUBB6, TUSC3, TVP23C-CDRT4, TXNIP, TXNRD1, TYMP, UACA, UBA2, UBAC2, UBAP1, UBAP2, UBAP2L, UBC, UBD, UBE2D2, UBE2E1, UBE2E2, UBE2H, UBE2K, UBE2Q2, UBP1, UBR2, UBR3, UBR4, UBR5, UGDH, UGGT1, UGT1A8, ULK2, ULK4, UMAD1, UNC13B, UNC5C, UPF3A, USO1, USP10, USP13, USP32, USP36, USP40, USP48, USP53, UST, UTP4, UTRN, UVRAG, VCAN, VCL, VEZT, VGLL4, VIM, VIPR1, VMP1, VOPP1, VPS13A, VPS13B, VPS51, VPS8, VRK2, VSTM4, VTN, WARS2, WASF2, WASHC4, WBP1L, WDFY1, WDFY2, WDPCP, WDR13, WDR19, WDR44, WDR59, WIPF2, WIPI1, WLS, WNK1, WNK3, WRN, WSB1, WWC2, WWC3, WWOX, WWP1, WWP2, WWTR1, XAF1, XIAP, XKR6, XPR1, XRN1, XRN2, XRRA1, XYLT1, YAP1, YARS1, YEATS2, YPEL2, YPEL3, YTHDC1, YWHAQ, YWHAZ, ZBTB16, ZBTB20, ZBTB38, ZBTB46, ZC3H13, ZC3H7A, ZC3H7B, ZC3HAV1, ZCCHC7, ZDHHC14, ZDHHC20, ZDHHC21, ZEB1, ZEB2, ZFAND3, ZFAND5, ZFC3H1, ZFHX3, ZFHX4, ZFP36, ZFP36L1, ZFP36L2, ZFPM2, ZFR, ZFYVE9, ZHX3, ZMAT1, ZMAT3, ZMIZ2, ZMYM4, ZMYND8, ZNF10, ZNF106, ZNF236, ZNF248, ZNF251, ZNF292, ZNF385B, ZNF432, ZNF438, ZNF451, ZNF532, ZNF608, ZNF609, ZNF611, ZNF618, ZNF704, ZNF721, ZNF780B, ZNF83, ZNHIT6, ZRANB2, ZRANB3, ZSWIM6, ZSWIM8
Column: 41421_2024_747_MOESM5_ESM.xlsx-1_Marker_genes_snRNA-seq-Gene_Symbol

Genes (90): ACTA2, ACTN1, ADAMTSL1, ADGRL2, ADGRL3, AEBP1, ANKS1A, BICC1, C7, CCBE1, CCDC80, CD36, CD74, CDH11, CDH13, CLMN, COL1A1, COL1A2, COL25A1, COL3A1, COL4A3, COL4A4, COL8A1, CXCL12, DACH1, DDAH1, DEPTOR, EBF1, EBF2, EDIL3, ENAH, ENPEP, FAP, FBLN5, FGFR2, FN1, FRMD3, FRY, HGF, HHIP, IFITM10, INHBA, ITGA7, ITGBL1, KALRN, LAMA2, LAMC3, LMOD1, LTBP1, MEF2C, MGAT4C, MGP, MSRB3, MTHFD1L, MYH11, MYO1B, NAV3, NIBAN1, NOTCH3, NOX4, NR1H4, NTM, PDLIM7, PDZD2, PLCE1, PLCL1, PLCXD3, PLXDC1, POSTN, PPARG, RELN, RGS5, RIPOR3, SASH1, SEMA5B, SERPINE1, SLIT3, SPARCL1, SULF1, SVEP1, SYT1, TAGLN, TBX2, TGFBR1, THBS2, TIMP1, TLCD4, TRPC6, VCAN, YAP1
Column: 41421_2024_747_MOESM5_ESM.xlsx-2_Marker_genes_Stereo-seq-Gene_Symbol

Genes (49): ABI3BP, AEBP1, ARMC9, BGN, BNC2, CCDC80, CDH11, COL11A1, COL15A1, COL1A1, COL1A2, COL3A1, COL5A1, COL6A3, COL8A1, CYP1B1, DPYSL3, EFEMP1, ERG, F2R, FAP, FN1, GAS7, HSPG2, INHBA, ISLR, ITGA11, ITGA2, KCNQ5, KIAA1755, LTBP2, LUM, MGP, MICAL2, MRC2, NAV1, NOX4, NTM, PDLIM3, POSTN, SERPINE1, SPARC, SULF1, SVIL, THBS2, THSD4, TIMP1, TIMP3, VCAN
Column: 41421_2024_747_MOESM5_ESM.xlsx-8_Genelist-CAF-FAP; 41421_2024_747_MOESM8_ESM.xlsx-2_Genelists-CAF-FAP

Genes (9): EGR2, FOS, FOSL2, JUND, KLF3, NFE2L2, RUNX1, SMAD3, TCF7L2
Column: 41421_2024_747_MOESM6_ESM.xlsx-4_GRN_CAF-FAP-TF_gene

Genes (11): BMAL1, GLIS3, GRHL1, HES1, MITF, MXI1, NFIC, STAT5B, TCF3, TFE3, USF2
Column: 41421_2024_747_MOESM6_ESM.xlsx-5_GRN_CAF-C7-TF_gene

Genes (1225): ABCA1, ABCA10, ABCC1, ABCC3, ABCC6, ABI3, ABL2, ABLIM1, ABRACL, ABTB3, ACACA, ACKR3, ACP3, ACP5, ACSL5, ACSS1, ADAM11, ADAM22, ADAM33, ADAMTS4, ADAMTS5, ADAMTS7, ADAMTS9, ADGRB2, ADGRB3, ADGRG4, ADGRG5, ADORA1, ADPRHL1, ADRB2, ADSS1, ADTRP, AEN, AFAP1L2, AFG1L, AGAP2, AGBL4, AGPAT4, AGPAT5, AGXT, AK4, AKR1C3, ALDH3B1, ALDH8A1, ALDOC, ALPK1, ALPK3, AMIGO2, AMOT, ANK2, ANKAR, ANKDD1A, ANKRD1, ANKRD2, ANKRD29, ANKRD36C, ANO2, ANO9, AP1S3, APOBEC3F, APOE, ARAP2, ARC, ARHGAP30, ARHGAP31, ARHGAP4, ARHGAP6, ARHGDIB, ARHGEF33, ARHGEF5, ARHGEF6, ARL14, ARMH1, ARSD, ART5, ASDURF, ASIC3, ASNS, ASS1, ATOH8, ATP10A, ATP13A3, ATP1B2, ATP2A3, ATP6V1G2, ATP8B4, ATRNL1, B3GALT2, B4GALNT3, BAIAP3, BAZ2B, BCHE, BCL2, BCL2L10, BCL6B, BDKRB1, BDKRB2, BDNF, BEAN1, BEGAIN, BFSP1, BGN, BHLHE40, BIRC2, BIRC3, BLK, BMF, BMP1, BMP8B, BRF2, BTG2, BTLA, BTN3A1, BTN3A3, C10orf105, C11orf65, C19orf18, C1QTNF2, C1QTNF9B, C1R, C1RL, C1S, C1orf162, C1orf216, C2, C2CD4C, C2orf72, C3, C3AR1, C3orf49, C4orf36, C4orf54, C6orf118, C6orf120, C9orf43, CA11, CABP1, CACFD1, CACNA1G, CACNA2D2, CACNG7, CADM3, CALB1, CALML4, CAMK2A, CAMKMT, CAMSAP3, CAPN11, CAPS, CARD16, CARMIL1, CARNS1, CASP1, CASTOR2, CAV3, CC2D2B, CCDC125, CCDC152, CCDC154, CCDC169-SOHLH2, CCDC190, CCDC28A, CCDC3, CCDC78, CCDC80, CCDC81, CCDC88B, CCL2, CCN5, CCND1, CCNG2, CCT6B, CD14, CD200, CD22, CD24, CD4, CD68, CD70, CD82, CD93, CDC42BPG, CDC42EP5, CDH10, CDH18, CDH4, CDH7, CDK15, CDK18, CDKN2B, CEBPA, CEBPB, CEBPD, CECR2, CELSR1, CEMIP, CFAP298-TCP10L, CFAP99, CGA, CGB7, CHAC1, CHRM4, CHRNA9, CHST2, CIMIP2A, CIMIP5, CKMT1B, CLCA2, CLDN1, CLDN16, CLDN9, CLMP, CLSTN3, CLU, CNBD2, CNGA1, CNGA4, CNIH2, CNNM1, CNPY4, CNTN5, COL12A1, COL13A1, COL15A1, COL17A1, COL2A1, COL3A1, COL4A4, COL4A5, COL5A2, COL5A3, COL6A1, COL7A1, COL9A3, COMTD1, CORO6, CORO7-PAM16, CPA3, CPE, CPLX3, CPQ, CPZ, CRABP2, CRACD, CRADD, CREB5, CRELD1, CRHBP, CRYBG1, CSF2, CSF3, CSMD2, CSPG5, CST1, CT55, CTAGE1, CTSS, CUBN, CXCL1, CXCL16, CXCL2, CXCL3, CXCL5, CXCL6, CXCL8, CXCR4, CXCR6, CXXC5, CYBRD1, CYP11A1, CYP1A1, CYP1B1, CYP26B1, CYP2D6, CYP2S1, CYP4F11, CYRIA, CYS1, CYTH3, CYTH4, CYTIP, DAB2, DAND5, DBNDD1, DBP, DCAF4L1, DCDC2, DDI2, DDIT3, DDR1, DDX19B, DENND2A, DENND2B, DENND6B, DEPP1, DGKB, DHRS2, DHRS3, DIO2, DIP2C, DIPK1B, DISC1, DLGAP2, DLK2, DMBX1, DMPK, DNAAF3, DNAH1, DNAH11, DNAH7, DNAJC28, DNM1, DNMT3A, DOCK11, DOCK2, DOK6, DPH6, DPYD, DRC4, DRGX, DSC3, DSP, DTNA, DTX1, DUS4L, DUSP10, DUSP4, DUSP6, EBF4, EBI3, ECH1, EDN1, EFNB3, EGR1, EGR2, EGR3, EIF3CL, ELF1, ELL3, EMILIN2, ENC1, ENO2, ENPP3, EPB41, EPB41L4B, EPHB1, EPHB3, EPHB6, EPM2A, EPO, EPSTI1, ERBB3, ERVV-1, ERVW-1, ESAM, ESM1, ETS1, ETS2, ETV1, ETV4, ETV5, EVA1A, EXPH5, F10, F11R, F2RL1, F3, FADS2, FAM167B, FAM171B, FAM184B, FARP2, FAT4, FAXDC2, FBLN7, FBN2, FBP2, FBXO15, FBXO2, FBXO21, FBXO32, FBXW2, FCGBP, FCGRT, FCRLB, FGF1, FGF17, FGF19, FGF2, FGF5, FGFR3, FHDC1, FHIP1A, FHOD1, FIBCD1, FKBP6, FLRT2, FLT1, FLT4, FMN1, FMO3, FMO5, FNDC10, FNDC11, FNDC7, FOLR3, FOS, FOSB, FOSL1, FOXC2, FOXD1, FOXO4, FPR1, FREM1, FRMD3, FRY, FST, FXYD6, FXYD7, G0S2, GABARAPL1, GABBR2, GABRR2, GALNT12, GALNT16, GAS1, GASK1B, GBP5, GCHFR, GFRA1, GFRA2, GIMAP2, GJA1, GLI1, GLIPR1, GLIS3, GLS2, GLT8D2, GLYAT, GLYATL1, GNA15, GNAZ, GNG7, GNGT2, GOLGA8F, GOLGA8H, GOLGA8N, GPC6, GPER1, GPM6A, GPNMB, GPR146, GPR162, GPR179, GPR34, GPR75-ASB3, GPR87, GPR88, GPRIN2, GPSM3, GREM1, GREP1, GRIN1, GRIN3B, GRIP2, GSDMA, GSG1, GSN, GSTO2, GTF2A1L, GXYLT2, GYG2, H1-2, H1-4, H2AC16, H2AC6, H2BC12, H2BC17, H3C12, H3C2, H4C12, HAGHL, HARBI1, HAS2, HCAR2, HCN4, HECW1, HES1, HES7, HEYL, HID1, HLA-DMA, HMGA2, HOMER3, HOXA7, HOXC12, HOXC6, HPGD, HR, HSD17B8, HSF4, HSPA6, HTR1B, HTR1D, HVCN1, HYDIN, ICAM1, ICOSLG, ID1, ID2, IDUA, IFI16, IFI30, IFRD1, IGF2, IGF2BP3, IGFBP2, IGFBP4, IGFBP5, IGFBP6, IL11, IL11RA, IL17B, IL17RE, IL1A, IL1B, IL21R, IL24, IL32, IL33R, IL4I1, IL6, IL7, IL7R, INA, INHBA, INHBE, INSC, INSYN2B, INTS6L, IP6K3, IQCN, IRAK2, ISYNA1, ITGA11, ITGB2, ITGB4, ITGB8, ITIH4, IVL, IZUMO4, JAG2, JAKMIP2, JAZF1, JPH3, JPH4, JUNB, KCNE1, KCNH1, KCNH3, KCNJ1, KCNJ4, KCNK15, KCNMA1, KCNMB1, KCNQ5, KCNT1, KCTD4, KDR, KHDRBS3, KIAA1328, KIAA1614, KICS2, KIRREL3, KIT, KLF8, KLHL24, KLHL33, KLHL4, KLRG2, KNDC1, KREMEN2, KRT17, KRT222, KRT33B, KRT34, KRT7, KRT79, KRT81, KRT86, KRTAP1-5, KRTAP2-3, KRTAP4-8, LAG3, LAMA1, LAMA3, LAMA5, LAMB3, LAMC2, LAPTM5, LARGE2, LAT2, LBH, LBX1, LCN15, LCP1, LCT, LDHAL6B, LEPROT, LETM2, LHX4, LILRB5, LIMK1, LIPG, LIPI, LLGL2, LMCD1, LMNTD1, LMO2, LMOD3, LMTK3, LOC101059915, LOC728392, LONRF2, LONRF3, LOX, LOXL1, LOXL4, LPAR6, LPL, LPXN, LRBA, LRP1, LRP3, LRRC15, LRRC17, LRRC26, LRRC3, LRRC4B, LRRC7, LRRC9, LRRIQ4, LRRN3, LSS, LTBP3, LXN, MACROD2, MAGEB6, MAGI2, MAP1LC3B2, MAPT, MARCHF11, MARCHF8, MATN3, MCC, MCCC1, MCF2, MCOLN3, ME3, MEAK7, MED11, MEGF6, MELTF, MFSD2A, MGAM, MGP, MLPH, MLXIPL, MMP1, MMP2, MMP3, MMP9, MOXD1, MPP4, MRC2, MROH8, MSLN, MSTN, MT2A, MTHFD2, MTUS1, MUC1, MUC6, MXD3, MYBL1, MYCT1, MYEOV, MYH7B, MYL2, MYO15B, MYO7A, MYO7B, MYOCD, MYOM3, MYOZ1, N4BP1, N4BP2L1, N4BP3, NABP1, NANOS3, NAP1L2, NAV3, NBEAL2, NCAM1, NCAM2, NCEH1, NCKAP5, NCR1, NDRG1, NEDD4L, NEDD9, NES, NEUROD2, NFKBIA, NGFR, NHLH1, NHS, NHSL2, NID2, NKPD1, NLGN3, NLRC4, NLRC5, NLRP10, NLRP11, NLRP3, NMB, NMU, NNMT, NNT, NOS2, NOTCH3, NPFF, NPR2, NPTXR, NPY1R, NR1H4, NR4A3, NREP, NT5E, NT5M, NTAQ1, NTF3, NTF4, NTN1, NUPR1, NXF3, NYAP1, NYNRIN, OLFM2, OLFML2A, OLFML2B, OLFML3, OLR1, OMG, OR2T8, OR4F15, ORAI3, OSGIN1, OSR2, OTOF, P2RX6, P4HA1, PACSIN1, PADI2, PALM, PAMR1, PAOX, PAPPA, PARD3B, PARP14, PARP9, PATJ, PBLD, PBX1, PCDH10, PCDH18, PCDHB12, PCDHB5, PCDHB8, PCDHGB1, PCOLCE, PCSK9, PDCD1LG2, PDE1C, PDE6C, PDGFD, PDGFRB, PDK1, PDK2, PDSS1, PDZD7, PEG10, PER3, PERM1, PEX7, PFKFB2, PGF, PGM5, PHF21A, PHLDA1, PHYHD1, PID1, PIEZO2, PIGZ, PIK3C2B, PIK3IP1, PIM1, PKDCC, PLA2G6, PLA2R1, PLAAT4, PLAC1, PLAC8, PLAUR, PLBD1, PLCD4, PLD1, PLEKHA4, PLEKHD1, PLEKHS1, PLG, PLGLB2, PLIN1, PLIN4, PLK3, PLPP4, PLPP7, PLPPR4, PLXDC1, PLXNB3, PLXND1, PMAIP1, PMCH, PMFBP1, PNP, PNPLA7, PODNL1, PODXL, POLR3G, POTED, POU2F2, PPFIA4, PPL, PPM1H, PPP1R12B, PPP1R15A, PPP1R1B, PPP2R2B, PRDM8, PRLR, PROS1, PRR36, PRR9, PRRT2, PRSS16, PRXL2A, PSAT1, PSD2, PSG2, PSG3, PSG5, PSTPIP2, PTCH1, PTGIS, PTGS1, PTGS2, PTP4A3, PTPRC, PTPRG, PTPRQ, PTPRR, PTPRU, PTX3, RAB11FIP4, RAB39B, RAB7B, RABL2A, RAET1L, RAG1, RALGDS, RALGPS1, RANBP3L, RARB, RARG, RASA4, RASD1, RASD2, RASGRP4, RAX, RBFOX3, RBKS, RBM24, RBM47, RBMS3, RBMY1E, RCOR2, REC8, RELB, RELN, RFLNA, RGS14, RGS4, RGS7BP, RHCE, RHOBTB1, RHOV, RIMBP3B, RIMKLA, RIMS3, RIPOR2, RIPOR3, RIPPLY3, RNASE4, RNASEL, RND2, RND3, RNF150, RNF17, RNF207, ROBO4, RORA, RPH3A, RRAGD, RRM2, RRS1, RTL1, RTL3, RTN4R, RUMY1, S100A1, S1PR3, SAA1, SAP25, SAXO2, SBK1, SBSN, SBSPON, SCD, SCG2, SCN9A, SCNN1A, SCX, SDHAF4, SDK1, SEC11C, SEC16B, SEC23A, SECTM1, SELENOW, SEMA3B, SEMA3E, SEMA5A, SEMA6B, SEMA6C, SEMA6D, SEPTIN4, SERINC4, SERPINA5, SERPINB2, SERPINB7, SERPINE1, SERPING1, SESN2, SETBP1, SGCD, SGPP2, SH2B3, SH2D3C, SH3BGRL2, SH3PXD2B, SH3RF2, SHC4, SHF, SHISA3, SHISAL1, SLAMF8, SLC16A4, SLC17A5, SLC18B1, SLC1A5, SLC22A14, SLC22A4, SLC24A3, SLC29A2, SLC29A4, SLC2A1, SLC2A12, SLC2A4, SLC31A2, SLC35F4, SLC35G3, SLC35G6, SLC38A3, SLC38A4, SLC3A2, SLC40A1, SLC45A2, SLC47A1, SLC5A11, SLC66A3, SLC6A11, SLC6A4, SLC6A6, SLC6A9, SLC7A11, SLC7A5, SLC9A5, SLCO1A2, SLCO2A1, SLCO4A1, SLIT3, SLITRK2, SLITRK4, SLX9, SMAD7, SMARCD3, SMCO2, SMCO3, SMPD3, SMPDL3A, SMTN, SNAPC1, SNCAIP, SOCS2, SORCS2, SOX4, SOX7, SPACA6, SPANXB1, SPANXN3, SPARC, SPATA31F1, SPATA31H1, SPHK1, SPINT1, SPMAP2L, SPOCD1, SPRED1, SPRED3, SPRY4, SREBF1, SRGAP3, SRGN, SRL, SSBP2, SSC4D, SSR3, ST6GAL1, ST8SIA6, STAC2, STC1, STC2, STOML3, STON1, STOX1, SULF1, SUSD4, SYCE1L, SYCP3, SYN1, SYNC, SYNE2, SYNPO, SYNPO2, SYT16, SYT7, SYTL2, TAF13, TAL1, TAL2, TARS1, TAS2R42, TAS2R43, TBC1D3D, TBC1D3H, TBC1D3L, TBX1, TBX6, TCHH, TCN2, TCP11, TEF, TEKT3, TENM1, TENM2, TENM3, TERB1, TESK2, TET1, TEX13A, TEX19, TFPI2, TFR2, TGFBRAP1, TGM2, THBD, THBS3, THRB, THRSP, TIGD3, TLE2, TLR2, TLR4, TMC2, TMC6, TMC8, TMCC3, TMEFF1, TMEM108, TMEM150A, TMEM158, TMEM164, TMEM169, TMEM171, TMEM200A, TMEM200C, TMEM204, TMEM220, TMEM233, TMEM255A, TMEM26, TMEM40, TMEM52B, TMEM91, TMOD1, TMPRSS11D, TMPRSS15, TMT1A, TNFAIP3, TNFAIP6, TNFRSF13C, TNFRSF14, TNFRSF8, TNFRSF9, TNFSF4, TNNT2, TNS3, TNXB, TOX2, TP63, TPPP3, TPRG1, TRAF1, TRANK1, TRAPPC9, TRHDE, TRIM39-RPP21, TRIM65, TRIM73, TRIM9, TRNP1, TSNARE1, TSPYL5, TTBK1, TTC9, TTLL13, TUBA1A, TUBB1, TXNDC16, TXNIP, UBASH3B, UCN, UCP3, UGT3A2, ULBP1, ULBP2, UNC5C, UNC5D, USF2, VCAM1, VCAN, VILL, VIM, VIPR2, VIT, VMAC, VPS13B, VSIG2, VSIR, VSTM1, VSTM2L, VTN, VWA5A, VWA5B2, VWA7, VXN, WDR4, WDR88, WNK2, WT1, WWOX, XPOT, XTBD1, YARS1, YPEL4, ZBED8L, ZBTB32, ZBTB7C, ZC3H12A, ZC3H12C, ZC3HAV1L, ZCCHC12, ZFP36, ZHX2, ZNF14, ZNF157, ZNF350, ZNF362, ZNF365, ZNF395, ZNF467, ZNF479, ZNF487, ZNF582, ZNF585A, ZNF608, ZNF674, ZNF679, ZNF697, ZNF713, ZNF827, ZNF836, ZNF846, ZYG11A
Column: 41421_2024_747_MOESM6_ESM.xlsx-7_DEGs_USF2-KO_vs_control-Gene_Symbol

Paper: PMC11772884 (part 3 of 4)
